Source: Rummagene, which extracts columns of genes from supplementary tables. Genes are given as human symbols even where the study used another organism, and not in the table's order.

Genes (124): CYP4B1, COL12A1, KRT4, CCN2, MTSS1, EGLN3, PTHLH, LTBP2, VLDLR, SYNPO, C1S, ARRDC3, SERPINE1, HTRA1, ZBTB20, CCNL1, DUSP10, CLDN4, PLEKHA7, PCED1B, FEZ1, SEMA4B, SLC28A3, VNN1, ISG20, TRIM22, FABP4, INHBA, SLC16A3, ZNF750, SERPINA3, LAMC2, LAMP3, IFI6, MUC20, LMO7, KRT24, RSAD2, DEPP1, TIMP1, CTH, CTHRC1, DUSP1, ASB2, MEGF6, PAPPA, C1R, PRDM1, GRHL3, STC1, ABCC3, ALDH1L2, ANKRD22, BST2, CP, TIMP3, RNASE4, IFITM1, RHOBTB3, IFI44L, ICAM1, HPGD, MMP28, OAS2, KRT80, FLRT2, PIK3IP1, CRIP1, CXCL11, GBP5, MTHFD2L, CEMIP, KCTD11, TGM2, COL17A1, MX2, CCN1, LOXL2, FOXA1, DNAH17, RPS6KA2, KRT13, SCEL, MX1, NEFL, CA12, PMEPA1, SPAG4, COL7A1, SCN4B, ARG2, TXNIP, VGLL1, LAMA3, RRAS, SLC44A1, RBP1, TCN1, G0S2, OAS3, IL6, CCL5, KLF7, AHNAK2, CYP4F3, SLC66A3, DUSP6, XAF1, SHISAL1, MAF, OAS1, ARRDC4, WFDC5, RPTN, MAP3K8, BCL10, ABCG1, TMPRSS3, UPK1B, NDRG1, KANK4, GCNT3, CRNN, SLC6A8
Column: pone.0034279.s006.docx-0-Table_S6_Gene_expression_analysis_in_3D_versus_2D_UT-SCC15_cell_cultures_Overlap_T-Test_SAM
Caption: and 119 transcripts up-regulated and 52 transcripts down-regulated in UT-SCC15 cells (Table S5 and **S6**)  Gene expression analysis in 3D versus 2D UT-SCC15 cell cultures. Overlap T-Test/SAM. (DOCX)  Click here for additional data file

Genes (241): ANG, CDH17, PDXK, FBN2, EEF1A1, MUC5AC, HERC5, ERBB3, NOSTRIN, SELENBP1, TFPI, SOCS2, FOS, TTLL6, FGL1, AGR2, C4BPA, MOB3B, TIMP2, PLAT, LOXL2, DIO2, ANXA13, EHF, CITED2, FHL1, NPR3, RARRES1, ATF3, APBB1IP, CXCL8, CYTIP, FCGBP, CP, NFKBIZ, AHSG, LTAP1, SAMD9, PLXNC1, XBP1, NPTX1, CLDN2, BCL2A1, ADH6, PLAU, SPOCK1, COL4A1, TOX3, BCL6, PGM2L1, LBH, SERPINA6, ITIH2, PLCE1, TM4SF5, KRT80, CCDC183, LYPD1, SLPI, SLC4A4, IGFBP7, RPL31, FAM167A, KRT4, HMOX1, WNT4, RNF182, HAL, BCAT1, FGG, TSC22D3, CA9, SLC7A11, BACH1, NAV2, NR4A2, PROS1, SKIL, CYP4F3, FGB, NPC1, AQP3, GLIPR1, COXFA4L3, SPARC, GSTA1, PCSK6, CFD, SLC23A2, PLEK2, SCG2, IFITM2, NEXN, CCL20, PPP1R15A, ADAM19, CORO2A, KLF4, ITGA4, CCDC80, S100P, ABCA8, PDE4B, CFB, TNFRSF12A, ACKR3, ST6GALNAC1, PSMG4, TMEM178A, GBA3, AGTR1, ADRB1, HLA-DMB, IGFBP1, IL11, MAP3K1, ASGR1, CAPN5, KCNMA1, ITGB6, SEMA4G, LHFPL6, ENTPD2, PADI2, PDZK1, QPRT, NAV3, MFAP3L, APOH, DSE, FGFR3, MYOCD, SPX, BNC2, PRSS23, GREM1, P4HA3, FGA, PARM1, ARRDC4, HAS2, GASK1B, KIF3C, TF, PLEKHH2, LCN2, CADM1, KLF6, VIL1, ST6GAL1, DDC, HK2, TSPAN8, MGARP, PLXNA2, TGFBR2, C9orf152, CYP3A5, COTL1, SLC40A1, NEB, COL5A1, IFITM1, WDR1, HAO1, NR4A3, USH1C, SLC23A1, RSPO3, CDC42EP3, RDX, PTGS2, ANXA1, TGFBI, ANKRD29, TMF1, LGALS4, MAFF, TFF1, SERPINE1, KLF2, PMEPA1, CEACAM1, EPHB2, SERPINA1, AFAP1L2, CEACAM6, RNASE4, THBD, MAF, AGR3, CHGB, FLRT2, PLA1A, SEPTIN6, GPR37, CNTNAP3, TM4SF20, SCD, RHOBTB1, HLA-DMA, NRP2, TNFSF10, DUSP6, TM4SF4, NUPR1, CDH4, S1PR3, MED31, DIRAS3, MYLIP, KCNJ2, EFHB, CFH, TXNIP, FMO5, HES1, PDK4, SPRY1, TMED10, CPB2, MAOA, NR4A1, F7, IGFBP6, SLC44A5, CPN1, RGCC, FOSB, HNMT, FN1, TPM1, MRPS12, DST, CD302, MUC5B, TNFAIP6, ANK3, SELENOP, C5, PAQR5
Column: pone.0034279.s005.docx-0-Table_S5_Gene_expression_analysis_in_3D_versus_2D_A549_cell_cultures_Overlap_T-Test_SAM
Caption: in A549 cells and 119 transcripts up-regulated and 52 transcripts down-regulated in UT-SCC15 cells (**Table S5**)  Gene expression analysis in 3D versus 2D A549 cell cultures. Overlap T-Test/SAM. (DOCX)  Click here for additional data file

Paper: PMC3324525
